Paper: PMC11601574
Gene lists read by software from the paper's tables and supplementary files (Rummagene). Names were converted to human gene symbols, whatever the organism studied; row order is not kept.

Column: jciinsight-9-185687-s057.xlsx-Fig_2B-Surface_Intracellular_Marker
Genes (16): B3GAT1 CD226 CD27 CXCR3 IL2RB KLRC1 KLRC2 KLRK1 LAMP1 LILRB1 NCAM1 TIGIT TNFRSF9 TOX XCL1 ZBTB16
